Paper: PMC10899801
Source: Rummagene, which extracts columns of genes from supplementary tables. Genes are given as human symbols even where the study used another organism, and not in the table's order.

Column: v1.xml--Target
Genes (9): CD163, CD4, CD44, CD80, CD86, CD8A, GATA3, ITGAE, MRC1
